Paper: PMC12474930
Source: Rummagene, which extracts columns of genes from supplementary tables. Genes are given as human symbols even where the study used another organism, and not in the table's order.

Column: 42003_2025_8750_MOESM3_ESM.xlsx-Sup_Data_1-Unnamed_1
Genes (258): ACTL6A ACVR2B ADAMTS9 AKT1 ARB2A ARRDC3 ASF1B ASPM ATF7IP BACH2 BCL11A BCL11B BCL9 BLMH BPHL BRMS1 CARHSP1 CBX8 CCNA2 CCNI CCNJ CDC20 CDH3 CEP170 CEP57 CHCHD3 CHML CHST11 CHSY1 CIB2 CKAP2 CKLF CKS2 CNN2 COL25A1 COL3A1 CORO1C CPNE3 CRK CSRNP3 CTCF DACT1 DCAF12 DCK DEPDC1B DGKD DLG5 DLX1 DNMT3A DNMT3B DPEP1 DUSP12 DYRK2 E2F5 EEF1D EHD1 EIF4EBP2 EIF4G2 ELN EMID1 EML1 ENO3 EPB41 EPHA5 EPHA7 EPHB4 EPS8 EZR FCHSD2 FDFT1 FGD4 FHL3 FOXN3 FSCN1 GINS2 GMEB1 GPM6A GPR85 GRIN2D GTSE1 HAPLN3 HCN3 HCRTR2 HDAC2 HIF1A HMGCR HMGN1 HSF2 IDH1 IGFBP5 IGFBPL1 ING1 ITPA ITPRIP KCTD15 KIAA1549 KIF15 KIF21B KIF2C KLF12 KLHL23 KLHL9 LAMC1 LASP1 LCORL LHX2 LMNB1 LOXL3 LPAR2 LRRC40 MAPRE1 MASP1 MAST2 MDFI MEF2C MFAP2 MGAT2 MMP2 MN1 MPG MSI1 MTA2 MTSS1 MYNN NBEAL1 NCOA6 NDUFA11 NEDD4L NGFR NMU NPM1 NRAS NUP62 NXPH4 ODC1 PACS1 PAK2 PANK1 PBRM1 PDCL PDE10A PDE4D PDGFC PHF2 PIK3R3 PITPNC1 PMF1 POLD1 POLDIP3 POLR2F PPIH PPP1R14B PPP2R3A PPP2R5E PPP3CC PPP4C PRDM8 PRKAR2B PRPF40A PRR5 PTGFRN PTPRS PTTG1IP PTX3 RAB10 RALY RASSF1 RAVER1 RBP1 RCC1 RELN RFC4 RFX3 RLF RNF122 RNF182 RNF2 ROBO1 RPL11 RPL35 RPS10 RPS24 RPS25 RPS3 RPS6 RRP1B RSBN1 RUVBL1 SARNP SCN3A SCRT2 SCYL2 SDC1 SDK1 SEC11A SEMA6C SENP1 SENP7 SEZ6 SFRP1 SH3PXD2B SKA2 SLC16A9 SLC1A5 SLC25A24 SLC35F2 SMARCD1 SMO SMPD3 SP3 SRD5A1 SS18L1 ST3GAL2 ST6GAL2 STC1 STK32B STK38 STMN1 STYX SUFU SUMO2 SUV39H2 SYNC SYT6 TACC3 TCF3 TFAP2C TMED9 TMEFF1 TMPO TNPO1 TNRC18 TPRKB TPX2 TRIM16 TRIM24 TRIM36 TRIOBP TTK UBA52 UCP2 UHRF1 USF1 USP42 VCAN WNT5B WNT7A XPR1 YPEL1 YTHDF2 YWHAE ZBTB10 ZBTB5 ZCCHC14 ZIK1 ZNF85 ZSWIM4 ZSWIM5
